Paper: PMC2677389
Gene lists read by software from the paper's tables and supplementary files (Rummagene). Names were converted to human gene symbols, whatever the organism studied; row order is not kept.

Column: v1.xml-Table_2-DTI_Measure_and_Region
Genes (6): KITLG, TFF2, ACR, CTSG, SRI, FOXK2
